Paper: PMC12663635 (part 1 of 2)
Gene lists read by software from the paper's tables and supplementary files (Rummagene). Names were converted to human gene symbols, whatever the organism studied; row order is not kept.

Column: mmc1.pdf-1-Bait_vs_PC1-BF
Genes (6): RAB9A, GJA1, GJD3, RAB11A, RAB5A, B3GAT1

Column: mmc1.pdf-2-Bait_vs_PC2-BF
Genes (9): HSD17B11, SSR1, ATP2A1, RPN2, CKAP4, EMD, SEC62, TMT1A, DERL1

Column: mmc1.pdf-2-Bait_vs_FB-PC2
Genes (9): HSD17B11, ATP2A1, SSR1, DERL1, RPN2, EMD, RPN1, TMT1A, SEC62

Column: mmc1.pdf-3-ZFYVE27
Genes (28): TMCO1, ANO10, TMCC3, GRAMD1B, C2CD2L, TMEM38B, NFXL1, UBA52, VANGL2, MIA2, DDX54, NUP35, CYB5B, WDR44, PRAF2, CLGN, MICAL3, MOSPD2, LRIG2, BET1, BRI3BP, AKAP11, VKORC1L1, SAR1B, MBOAT7, CERS2, SLC27A4, LNPEP

Column: mmc2.xlsx-Table_1_RAW_BioID_BFDR_0_01-PreyGene
Genes (1771): SCFD2, GOLGA7, NDUFAF4, UBE2S, ATAD1, ATP6V1F, RAP2A, MPP7, STIM1, DHDH, ERBIN, MRPL48, EXOC2, UBQLN2, PIGS, TUSC3, DNAJC19, VMA12, AIP, SYNE1, SRPRA, UACA, FNDC3B, NDUFS2, UBE2N, SLC6A9, ANXA11, STEAP1B, TMEM9, ATP5PF, BPNT2, STT3B, VPS45, ECI1, AGPAT3, PIP5K1A, MT-ND4, LMCD1, PALS2, COPZ1, RCOR3, KRT16, CARS2, MICAL3, VRK2, PSD3, TBL2, ELOB, VEZT, MTHFD2, GNAI2, HSPBP1, FKBP5, PLEKHA2, TLCD1, LIPC, SACK1G, UBE2C, RAB9A, HAUS2, GOLT1B, PALLD, RAB5C, TMEM205, PRKCSH, FIS1, NAPA, RALGAPB, VANGL1, PDLIM7, ATP5PB, VMP1, PICK1, RAB3GAP2, CTNND1, CHMP2A, BLOC1S6, ABCC10, ERGIC1, MED23, LYN, COPE, MPP2, LMNA, UBE2L6, SMIM19, TRPM7, PICALM, ALDH3A2, HAUS4, VTA1, GSK3A, PPFIBP1, SCD5, PLEKHG1, NF2, DCUN1D3, AASS, SLC30A3, ILK, PTPN9, TIMM8A, RYR3, PARP4, NBAS, TMEM147, DNAJB12, PTPMT1, RAB7A, KRTCAP2, PELO, PKD2, PRAMEF18, NDUFB9, ARFGAP3, SLC18A1, GPHRA, NRAS, HSPE1, SNX30, AP2S1, DAPK2, NLRP9, YME1L1, CKS1B, AUP1, ME1, GGA2, OCLN, ADAM29, COG2, PPT1, OSBPL2, PCYT1A, TPGS1, TK1, ZNF74, CKAP4, NAA16, PPP2R1B, TMEM14C, TMEM263, EMC1, EHBP1, VPS26C, PTRH2, SEC16A, PTDSS2, H1-3, LYRM7, RASAL2, MSI1, LEMD3, TTC7B, FITM2, NRP1, PRAF2, ZDHHC6, ALG3, SMG8, CDAN1, NDUFB8, PAM16, MGST2, GPD2, ATP5MG, BZW2, MYO5C, WDR13, PPP5C, HAUS3, MTHFD1L, RRAGC, PMF1, CLN8, EDC3, SECISBP2, EMC10, RAB23, FBXO22, DNMBP, CALR, ADRM1, LBR, TIMM44, SLC35B2, NDUFAF7, SLC75A1, NDUFA9, TMT1A, PSME2, EFNB1, CD81, PSMB3, ERO1B, PRPSAP1, SYDE1, TIAL1, MAP3K21, STEAP2, BCL10, LNPK, P4HB, NECTIN2, PDK3, ABCC3, AK1, KCNJ11, ATP5PD, SLC1A5, HAUS8, ANXA1, SCRIB, CCDC134, MYO1F, PBX2, SEC24A, SLC12A6, ELOVL1, NTHL1, TIMM13, SAR1B, XPO1, HAX1, RDH11, KIFAP3, ARFRP1, ERC1, CDS2, SHISA2, CSTF1, FRS2, EXOSC8, TRRAP, NEK6, ULK3, SUN1, DHX30, TNKS, MAGT1, VANGL2, TMEM115, DLST, TTYH3, PPM1L, TOR1AIP2, DCXR, NRM, SGPL1, GYS1, KIF2C, NTPCR, NINJ1, MMUT, STRN, ELOVL4, ATP1A1, EPS8, LMAN1, LAMTOR1, SLC35F2, GSTK1, WASHC1, TMPO, EARS2, SPOCK3, GOSR2, MAN2A1, JPH1, TMEM131, NME1, KPNA5, TULP3, JAGN1, TOMM7, SRA1, PLRG1, RHBDD2, WDR48, USP20, HSPB1, IFT43, VPS36, PREB, LRRC49, COPS7A, MESD, PATL1, KCNMB4, CAMSAP1, IMPDH2, SYNJ2BP, ARL6IP5, CNIH4, COMMD3, STK39, AVL9, LIG1, SEC23A, GOPC, LMNB2, SLC35B4, SV2A, PPP2R5C, UBL4A, UMPS, TAMM41, IFFO1, TUBA1A, CCDC107, TBCD, RAB1A, MBOAT7, REEP1, RPRD1A, LPP, YBEY, TCHP, TNIK, TRAPPC3, RINT1, THOC7, ZNF783, SEPTIN8, STBD1, VAPA, EFNB2, KDELR1, LPCAT1, BSDC1, XRCC3, ABCB1, MIA2, CD99, SLC5A3, ESPL1, ACSL3, STK26, DLG1, IST1, SCPEP1, MAPKAP1, BTN3A3, OIP5, SH2D4A, SYPL1, NSMCE1, ATP5PO, TBC1D20, CC2D1A, RMDN3, CPD, SPTLC2, BLOC1S4, LONP1, CYCS, SHC1, VTN, GDI2, UBXN4, SLC35F1, UQCR11, SMAD4, BLOC1S3, IQGAP3, COMT, CERS1, RHOT1, LPCAT3, ZC3H7A, TFAM, ELMOD3, ATP6AP1, PI4KA, GSTCD, RAB35, ST7, TTC1, BANF1, IFT20, TM9SF4, ARAP1, CLPTM1, OTULIN, MARK2, AKR7A2, PKN1, SNAP23, RMDN2, UQCC2, C3orf52, KCNB2, GALNT2, PSMD7, LRRC1, DBT, PDIA4, ANKS6, SPC24, ZW10, RASSF2, LSG1, SEC24C, FKBP8, PGP, DOLPP1, MRPL40, STX17, PRKD3, ERAP2, MRPL55, CYC1, GPAT4, TUFT1, RTN1, MPDU1, GOLPH3, ZDHHC20, HSD17B12, SLC12A4, PRP4K, BASP1, NUMB, APBB1, NDC1, RNF121, SMPD4, RAB14, KIF22, IDH3A, NCKAP5L, ATG4A, PRXL2A, RAB3GAP1, PDIA6, MTMR12, PRKAA2, UBR4, ACOT9, FBXW11, APOO, ATL2, DEK, NME7, CTDSP2, IMMT, MDN1, ARHGAP1, TOM1L2, VAV2, MIA3, CUL3, BAG6, KLHL8, SFT2D3, FHIP2A, SAMD9, ADCY9, MINDY4, MAP3K7, FNTA, SORD, CDC42EP1, SCAMP1, TMEM256, OPTN, FKBP11, ANXA7, AGPAT1, FLG2, STX4, RPS18, HDAC6, CENPF, AP4B1, CDC20, CMTM6, NOMO2, SH3GL2, TTC28, DPY19L1, PSMD13, SNX7, RAB27A, AGK, KIF1B, TMTC3, SRRM2, ABI2, MDH2, ILDR2, CUL1, JAM3, EPN2, TYW1, IPO8, SGTA, LAMTOR4, DDX47, CDKAL1, GGT7, GPX4, BLTP3A, PLK1, TECR, CERS2, VPS33A, FAM219A, SLC30A9, TMEM33, MCM3, ADIPOR1, SYNGR2, WDR11, DIAPH3, TM9SF2, COPA, DENND4B, TXNDC12, SEC11A, MTMR14, TBC1D23, NDUFA8, RABGAP1L, DNAJC1, TOMM6, LYSMD3, FLRT1, PANX1, GYG1, TNPO1, PIK3C3, ATP1B1, MRPS34, RRAGA, ERICH6B, SACM1L, REEP4, DSC2, TMED8, MZT2B, PBXIP1, YIF1B, KRT9, CCDC47, OSBPL9, BAIAP2, RCN2, UGDH, AK2, UGT8, MOSPD2, AGPAT2, SLC25A19, MINDY1, IQCB1, EBAG9, SLC1A3, TSG101, RETREG1, NDUFS3, NUP210, AP2A2, LAMTOR5, KRT14, COG3, LGALS1, VPS13B, FBXW8, ALG13, ZFPL1, CNOT11, GLIPR1, ATG13, ACOT8, ESYT1, DARS2, MSI2, AP4S1, ITGA6, GPAA1, CYB5R3, KIAA1549, SCAMP3, SLC7A3, EMC8, SRRT, NAA25, WDR20, EIF2B4, SPCS1, SCOC, TPD52, FADS2, CALU, DST, CCNB1, OPA1, LSR, GHDC, GBF1, MYLK, RAB11FIP4, MAP2K7, KIAA1191, TCEA1, BUB1B, LTN1, DPY19L3, PRDX5, VPS28, TRAM1, RTN4, ITGA5, OSBPL3, DDX54, ACTA1, ATL1, OXSR1, HLA-A, CBARP, ARHGEF1, RBSN, WASHC5, TMEM208, VPS37B, ITPR3, CHRNA3, RBM4, NSDHL, PIN4, YIF1A, TMCO1, HSPE1-MOB4, TMEM126A, RIOK3, ERGIC2, STX5, LMBR1L, PSMB2, MT-ND1, FAM91A1, LETM1, PITPNM1, ZDHHC5, SLAIN2, RGS10, PSMA6, PSMD6, SUCLA2, STIM2, TMEM165, KRT2, SDHB, SLC19A1, GOSR1, TLCD4, LCLAT1, CLGN, CTNNA1, PSMD9, NOM1, R3HCC1L, CANT1, DLAT, LMTK2, AEBP1, VAPB, SYNE2, EMC2, CNNM3, WASHC3, LMAN2, APPL2, SRSF6, TBC1D8, ARHGEF16, TAP1, NDUFB10, UQCRC1, TMEM87A, SRSF9, GANAB, FANCD2, PIK3R2, PITPNB, DCTN5, SFT2D2, C12orf57, SLC38A1, SLC19A2, RELL1, HRNR, FLVCR1, BET1, TMX3, GOLGA3, SH3GL3, RPS10-NUDT3, OTULINL, NEDD4L, SRRD, UQCRB, MRPS31, RALA, RIC1, BTN3A2, RPN2, BNIP1, MYO18A, ZNF277, SH3BP5L, SCARB2, TMEM184B, VAMP7, PSMC4, SAMM50, RAB29, BIN3, EYA4, WLS, LZTFL1, SPTBN2, NCK2, IQGAP2, SPAST, SOD1, CAMLG, PLS1, AAAS, STX12, UBE3C, ANKH, SEC11C, SLC25A21, ECH1, SYS1, ALG9, CAPNS1, TMOD1, SPTLC1, SLC6A8, UQCC1, LIN7C, VAMP2, SRP72, PLP2, JADE1, NUDT19, SPCS3, CANX, CCDC85C, TUBB2A, OXR1, EPCAM, AHCYL2, SASS6, ARL8B, MCM2, IBA57, S100A10, LMBR1, GK, RIC8A, ARAF, MAPK1, HMGA1, CLTA, INF2, NAP1L4, TOM1, HYOU1, SEC22A, DDX19A, RARS2, AIFM1, LAMTOR3, NEK7, TRAPPC6B, GNPAT, NRDE2, CPNE4, CYP51A1, STXBP1, LAMTOR2, CDKN1B, TACC1, EIF2D, GPRC5A, FBXO6, EPHB4, TMCC1, RHOA, CEP95, AP3B1, RAB3IP, WASHC4, GEN1, IRGQ, KIRREL1, BLOC1S1, C9orf72, KPNA2, HMGB2, VMA21, RAB11FIP5, SLC4A8, FAM114A2, NOP9, APOL2, APPL1, RAB11B, PHC2, CAV1, CASK, TMED10, NCAM1, RRP1, PCLAF, OAS3, SKA3, RAC1, PTDSS1, TMEM43, OBSL1, RETREG3, KRT6B, HERC2, NUP133, RUFY3, KXD1, TUBE1, RBM28, SEC31A, RHBDD3, PPFIA3, PTK2, ESYT2, ICMT, METTL2B, JUP, RSU1, ANKRD46, PXDC1, SCCPDH, ITPRIP, HSPA2, VWA8, YKT6, PKMYT1, TNFRSF10B, RALY, ITM2C, PARP16, ARF6, SH3KBP1, COXFA4, PI4K2A, SCAMP2, STX16, SCP2, DAXX, HYCC1, ATP13A1, ATP2B1, CXADR, SLC35A2, HACL2, GHR, VIPAS39, UFL1, PCK2, VTI1A, CTNNAL1, PERP, IKZF4, RFC2, UQCRFS1, MPZL1, SNX17, EIF1, DSCC1, PAN2, SLC38A3, RFTN1, TRMT10C, RP2, CDCA3, TC2N, SLC7A5, PDIA3, EPHA2, BID, INTS14, TAPT1, PCYOX1, STK11, EI24, KIAA0319L, ECPAS, TBP, PLD3, TMED2, KANK2, GRIP1, PRKAG1, FIBP, SLC23A2, MVB12A, SYT11, ITGA7, PRR11, PLAA, NUP155, CLCC1, TOMM70, SLC30A7, TMEM167A, DTD1, TFRC, ZFYVE16, NDUFA6, NUCB2, GOLGB1, SH3GLB2, TRIP6, SSR1, RICTOR, NDUFA12, CYRIB, AKAP11, EMC7, TMEM209, SNRPD1, SRPRB, CCDC22, CTDSP1, FLOT2, YRDC, ARL6IP6, SPATA2, ARFGEF3, ABCC1, ACBD5, RPS6KC1, ROR2, CSTF3, GREB1, SLC25A17, TPP1, SLC25A12, RAP1A, SLC66A2, OSBPL11, SLC25A10, ADGRL2, COA3, RUFY1, TMCC3, VAMP8, IER3IP1, POR, ABI1, ZFYVE27, ATP6V1C1, TMEM120A, MAP2K3, CNOT9, RHOQ, BNIP2, MON2, TPD52L1, ARFIP2, VPS16, COX6C, CAPN1, RIMOC1, MTX1, UBXN2B, STOML2, THNSL2, ADAM17, TMED9, SLIRP, CLPX, SMCR8, STOM, TEX264, TSPYL1, DIMT1, SEC23B, FNBP1L, IFRD1, CPT2, ANO10, MYEF2, NGLY1, TMEM38B, SLC29A1, SLC26A2, PGPEP1, SYNGR3, ATP7A, ABCB10, ADSL, RTL8A, CAMK1D, KTN1, CDK5RAP3, CTSB, CBR1, TOLLIP, EFR3B, FAAP20, MMGT1, CNTROB, YIPF2, RDH14, DGKH, LRRC47, UCHL5, PLCB1, RPS12, SYNJ1, DOCK6, NDUFA13, DTNA, OSBPL1A, GPRC5C, ATP1B3, ALG10, GNL3L, RAD23B, PGLS, FAM162A, NDC80, TACC3, GRAMD1B, ETFB, DVL1, PRRT4, GAR1, EBP, PIGK, ABCB7, MRPL12, CHMP1A, MTHFR, RAB11FIP2, PDZD8, NRXN1, CLPP, AAMDC, MTOR, SNX29, WTAP, ASPH, SSBP1, PEAK1, SH3GLB1, BAG3, CAPN2, CLMN, TSPAN3, RBM22, PARK7, NDUFB3, CAB39, KRT5, VPS51, TMEM214, ATAD3A, F11R, RAP2C, MRPS28, SPCS2, SRI, FUNDC1, TAB2, SPRY4, COX15, COX5B, CHCHD1, RIPK1, ARMC10, VPS33B, STX8, TMEM222, HMOX1, ODR4, CSNK1G3, DHX32, CDK5, PSMC3, LMF2, PWP2, EMC3, VAT1, NLRX1, KATNAL1, MTCH2, MYO1C, RAB2A, BUB1, API5, APBB2, HEATR3, SPAG16, THBD, VPS18, AURKA, JAM2, PRKAB1, BCAP29, NDUFB11, SKA1, NUP54, POLR1C, BLOC1S5, GOLGA5, CSNK1A1, PLXNB2, RRM1, SEPTIN3, PLPPR4, CEP44, STEAP3, ANAPC7, DNAJC14, NPTN, SEC22B, UBAC2, MRPL46, MYO1E, STX18, RILPL2, EMC4, DYNLRB1, MACO1, LRPPRC, CISD1, LEMD2, CORO2A, TBC1D22B, SNAP47, SLC7A1, NUP35, SGF29, CSE1L, DNAJC10, INTS11, VPS26A, HADHA, SCYL3, WBP2, SLC25A15, KCTD5, UBE2K, NDUFB4, DERL1, PDHX, SLC25A40, C2CD2L, SRSF5, SLC33A1, NUP160, PPP3CA, RMDN1, IFT74, SLC27A2, NDUFS7, RHPN2, UGGT1, CAPN7, TMEM35B, VAMP4, SNX6, TTF2, SNAPIN, THEM6, DDRGK1, LRTM3, XPO7, SORBS1, NUP107, USP33, ALG5, FAF2, AFG3L2, GSR, SLC7A11, STK11IP, TMX2, STING1, CDK14, RPS19, RER1, FGA, WDR44, RAPGEF1, SMG7, ARHGEF10, SLC39A10, PTK7, STAM2, CMPK1, GBA1, MT-CYB, SNX3, DCUN1D1, MIGA2, PLGRKT, P3H1, KIF3A, NUP37, PDXDC1, HADHB, POGLUT3, RAB3B, SLC27A4, CBL, TMEM258, PIGT, PURA, HTR3A, STRADA, CTNNBL1, FCER2, CDKN2A, GEMIN4, SEC61G, BET1L, VPS53, HS2ST1, DNAJB6, TXNL4A, PDK1, SLC22A5, MTDH, NAPG, QSOX2, FASTKD2, GET3, GNAI3, CUL5, NUP188, GINM1, FNBP1, MRPS24, DTNBP1, SLC9B2, OSBPL8, EN1, ACADVL, UBLCP1, STX3, SRSF1, SLC2A1, ENTR1, GPATCH1, RAB8A, TANC1, ANKRD27, ARHGAP17, CLPTM1L, NDUFS5, DIABLO, GNG12, CERS6, CEP85, PPP1R9A, MRPS22, MTX3, STX10, ZMPSTE24, MRPL16, SLC26A11, NNT, UBQLN1, ZFYVE9, M6PR, SFT2D1, UFM1, TEX2, ALDH1B1, TMED4, SLC7A2, CCDC50, NDUFAF2, NUP205, SLC12A7, PXN, NEK4, PPIB, VAMP3, MTPN, SLC12A2, CNDP2, HSDL1, ABTB2, TMCO4, DNAJB11, ACBD3, FDFT1, KIDINS220, PRKCD, VTI1B, NUMBL, SLC25A24, MZT2A, SPG21, CHP1, TRPM4, STXBP3, BZW1, ANKLE2, NUP85, SYNM, BRI3BP, DCAKD, ATP5ME, GXYLT1, CFAP97, NDUFS1, PGS1, DDOST, DSG2, WDR7, ATP6V0C, BCAP31, DTYMK, LMO7, AGPS, EMC6, GLRX5, NFXL1, TMEM120B, UBE4A, SAR1A, TELO2, CCNB2, KRT77, KATNB1, EMD, TRIM13, NOB1, HSBP1, KRT6C, MAP2K2, STXBP5, TRAF3IP3, LAMP1, SLC26A4, MCTS1, CKLF, RAD50, RAP1B, ZDHHC13, USP19, EPHX1, SLC25A4, NUP98, TRIP12, TNPO3, REEP2, RALGAPA1, GNB1, TXNDC5, TAF4, SELENOS, REEP5, SRR, TMA7, AKAP9, NCAPG2, EIF2B1, SCAMP4, SYP, SLC1A4, ARHGAP21, PSMF1, MXRA7, SLC41A3, TANK, IQGAP1, TMEM51, TMEM41A, RAB18, KIF5C, ACADSB, ZDBF2, CHMP7, SLC4A2, PLPP6, GRAMD1A, HAUS1, RRBP1, G3BP2, WDR1, CASKIN1, KANSL3, DHRS1, CLDN1, C17orf75, TRIM4, LTAP1, ITGA2, SFXN2, DEGS1, CEMIP2, HSD17B4, UCK2, LLGL1, PTPN2, BBS7, OSBPL6, PGM3, USE1, SLC38A2, SMAD2, PTPRF, NOC2L, PDCL, EFR3A, UNC93B1, SLC24A1, SLC30A6, NDUFB5, NSF, GPSM1, EXOC3, RAB27B, SUN2, HDHD5, VMA22, HM13, RPS6KB1, DHCR7, COPB2, ARFIP1, LRRC57, RPN1, COBL, COX4I1, BORCS6, MRPL28, SZT2, TPD52L2, CEP55, EIF3H, NDUFV1, ABHD12, SEC61B, UBE2J1, NDEL1, RCN1, CYLD, FAM135A, EIF2B3, KLK11, DNM2, GORASP2, SLC30A1, PLEKHA8, BCAS3, UBIAD1, SENP2, REEP6, UBE3D, PDHA1, FAM234B, MARCKS, HGS, TMEM230, TTK, BAX, ELOVL2, PLD1, ORC4, VPS25, MCAM, COX5A, PLLP, NDUFA3, TBC1D5, CIBAR1, DENND6A, SUPT6H, USP11, PIK3R1, ADPGK, C1orf198, ERCC1, PRPF38B, BSG, DDHD2, BLOC1S2, BRDT, STX7, KDSR, MGAT5B, SNX19, TMX4, CDKL3, SLC9A1, TRIM9, KIF1C, ALDH2, CYB5B, ADIPOR2, LRRFIP2, FLII, ZYX, UBXN8, LRRC8A, VPS13A, IDH2, SCARB1, FAM3C, ATP6AP2, B3GALT6, SH3D19, MED29, TIMCC, DCTPP1, TRMT2B, PIP4P1, OSTF1, CDC42, HNRNPH3, ATF6, SCFD1, IDH3B, RPTOR, YES1, NTMT1, DNM3, TULP4, COG1, DHRS7, FKBP4, SMG9, SLC30A4, SOAT1, ALCAM, TBC1D9, SLC4A7, AURKB, UTP20, LNPEP, PSMD12, LPGAT1, P4HA1, SUPT3H, FBXO5, GPAT3, ATP6V0A2, VPS35, UBE2G2, CCM2, RNFT1, WDR41, DHRS7B, GSK3B, LRP8, ABCA1, PRDX4, TMX1, GPR158, PDE3B, CDC50A, ATP6V0D1, HOMER1, WDR83, STARD3, COG7, PDCD10, TMED5, GGA1, DNAAF5, DSC3, STX6, TMEM201, MLEC, DOP1B, DEPDC1B, MRPL14, IDE, ASCC1, SLC39A14, WDR6, S100A13, UQCRQ, KRT10, VPS13D, COMMD9, PDE4D, MICOS13, NCAPD2, PGRMC2, SDAD1, CCDC97, MRPS17, EIF2AK3, VPS50, ADD3, NIPSNAP1, BORCS5, EXOC4, ATP6V0A1, MAPK3, NFKB1, NUP42, COG4, GLS, STIP1, NCLN, RABL3, TBK1, NDUFV2, FCGR3B, CCNA2, OSBP, TBC1D10A, ARL13B, INTS7, TAF7, ERLIN1, SEPTIN5, DGAT1, TBC1D10B, PDCD2L, RABL6, PNPLA6, PEX14, SEMA4F, NMD3, CORO7-PAM16, HMOX2, APMAP, BTRC, CISD2, LSM1, DGKE, EEPD1, MSRB2, MMS19, NDUFA2, STARD3NL, CNP, CTIF, AP3D1, PEX11B, ATP9A, TTI1, DZIP1, KRR1, PIK3R4, DHPS, NXN, CLCN7, DIP2B, CD9, USP46, FTSJ1, SLC30A5, VAC14, IP6K1, DENND5B, CBY1, CEBPZ, MAP4K5, PTPN1, PLPP3, TMA16, ITGB1, IKBIP, RAB12, MARK3, CADM1, MIB1, RRP7A, CTBP1, RAB5B, SACK1B, ACAD9, ERP29, TRIM26, MOGS, ECI2, CERS4, RAB4A, SLC3A2, NGDN, ITGAV, HLA-C, FAM221A, LMBRD2, UNC5B, TUB, NIP7, SRC, UFSP2, KIF21B, IRF2BP1, TMEM266, PCID2, ZC3HAV1, C19orf25, ST13, DCD, SEC62, CERS5, NOTCH2, MT-ATP8, HLA-B, SYNGR1, RASSF8, CAVIN1, VPS8, RAB22A, TRIM59, EFNB3, IGF2R, PACSIN2, RPS27A, RPS13, RBM14-RBM4, MAGED1, DNAJA4, VKORC1L1, OTUD7B, ECSIT, RFC3, SERPINB1, RFT1, CYB5A, FNDC3A, PIGU, ZNF622, NDUFS8, ITCH, TOR1AIP1, SLC48A1, C2CD4C, PARD6B, TACC2, SLC1A2, SMU1, FAM53C, TMEM192, BORCS8, MBOAT2, SSX2IP, SH3RF1, ANO6, GPR101, MCOLN2, GBA2, RAB31, SBDS, SEC63, DHRS13, GALK1, SEC24B, TOM1L1, SLC6A6, FLOT1, SBF1, GCA, MARVELD2

Column: mmc2.xlsx-Table_2_filtered_BioID_data-PreyGene
Genes (1144): CLMN, SORBS1, RINT1, RPS10-NUDT3, LSR, TFAM, MAP3K7, VAPB, FBXO5, EPHA2, TRIM4, EMC10, AP2S1, NEK4, KRT14, R3HCC1L, SLC12A7, ZNF783, RIPK1, OCLN, MAP3K21, COMMD3, VPS16, RALY, OPA1, YIF1B, STAM2, VPS37B, KIAA1549, OSBPL8, SRC, TULP3, PSMD6, USP33, RILPL2, CISD1, TMED10, HOMER1, CDK5, FLOT1, SLC30A6, TMX3, COX5B, SH3D19, UBE4A, TBC1D9, CLCN7, CNOT11, RABL6, TOM1, EPHX1, SUPT3H, FHIP2A, GOSR1, AKAP9, MARVELD2, TOR1AIP1, HEATR3, PSMD13, JUP, SLC25A4, PLK1, SDAD1, RMDN3, MTCH2, TRIM26, PRRT4, EMC2, SCFD2, OXSR1, MACO1, NUP160, RAB11FIP4, AGK, MMGT1, CYC1, SSBP1, CEP44, TUBB2A, AP4B1, TMCC1, VMA22, TRMT2B, USP19, LAMTOR5, UQCR11, ATP5PF, MTHFR, SPCS1, TAPT1, TTF2, TMEM266, RHOA, RBM14-RBM4, VWA8, TMEM208, DHRS7B, WASHC5, TACC3, SH3GL2, CALU, VIPAS39, BAG3, SLC12A4, TRAF3IP3, TUBE1, RYR3, GPRC5A, FNDC3B, AGPAT1, CBARP, PAM16, SLC7A5, SRR, TRAM1, CC2D1A, QSOX2, NNT, SEC63, DOP1B, GLRX5, NTMT1, IDH3A, LRRC49, CASK, UBE2L6, DENND6A, CAB39, SEC61G, HSPA2, ALG13, STX12, MXRA7, DHX32, TRIM59, GNPAT, ATP13A1, TMEM214, SZT2, SCAMP4, CD99, UBXN4, UBXN8, SLC26A11, INTS7, GYS1, SEC23B, RUFY1, ATP6AP2, DPY19L1, RPN1, ABCC1, ERP29, VPS33B, COX4I1, CKS1B, KDSR, HMOX2, VAPA, KCNB2, LMTK2, DARS2, CERS2, NAPG, C2CD2L, MINDY4, FLG2, SEC22B, TUFT1, SYNM, STIM1, PDXDC1, TRIM13, RAB7A, PIK3R1, DNAJA4, APBB1, MGAT5B, NEDD4L, SYNJ2BP, VPS18, DNAJC1, MAP2K7, CEP85, DHRS7, ITPRIP, TOR1AIP2, FKBP8, PEX14, SCPEP1, TC2N, CBY1, SLC39A10, DCAKD, FNBP1L, VPS13D, BCAP31, TBK1, TMEM38B, C1orf198, CUL1, CUL5, ACAD9, SLC27A2, RRAGA, PRKCD, REEP2, AKAP11, WASHC4, MAPK3, SACK1G, TIMM8A, SLC29A1, MTDH, RELL1, PEAK1, YIPF2, ZMPSTE24, BID, STRADA, TMEM14C, MRPL48, STX18, ANO10, TXNL4A, FAM135A, FTSJ1, STX8, BTN3A3, FNDC3A, VTI1B, TMX4, DGKE, KIF1C, CEMIP2, VPS33A, MOSPD2, YES1, DSG2, GBA2, MAP4K5, GORASP2, FNBP1, SECISBP2, GHR, EMC3, STX10, SEC62, KIF2C, NSDHL, HLA-C, GHDC, GNG12, SEC16A, MAGT1, GRAMD1B, P3H1, UBXN2B, STX7, TRIP6, CAMLG, GNAI2, GOPC, STBD1, ANO6, CDS2, KRT9, SLC33A1, TMEM41A, EMD, CANT1, APPL1, CTIF, ALG3, VPS35, WDR6, ITCH, PGRMC2, VKORC1L1, RMDN2, C3orf52, GPATCH1, AP4S1, PTDSS1, KIFAP3, ATP5PB, PLEKHA8, SHISA2, NLRX1, SNX19, CBR1, SCD5, NCAPG2, ABCB7, BCAP29, LLGL1, MSRB2, SPRY4, RABL3, ARFIP1, SNX3, TSG101, WASHC3, PACSIN2, CHMP2A, DBT, SLC4A7, TMEM43, LSM1, SHC1, ACOT8, ZNF277, SLC35F2, HRNR, MT-ND4, KRT5, ANKRD27, LMBRD2, OPTN, CXADR, TMCC3, DHPS, NXN, SAR1B, PANX1, ARL8B, PKN1, VEZT, ARHGEF1, CYB5R3, SCP2, ARAP1, NTPCR, SNRPD1, KANSL3, NGLY1, GRAMD1A, SUN1, DNAJB12, PI4KA, LMAN2, TBC1D8, NRDE2, KIAA1191, BLTP3A, NMD3, REEP4, CTNND1, TMEM256, SYDE1, TBL2, UBE2G2, JPH1, SLC25A19, ATG13, SEC24A, ATP7A, NLRP9, DNAJC14, TTC7B, HSPBP1, PARP16, ARHGAP1, SNAP23, ATP6AP1, USP20, WDR20, USE1, BNIP2, UBAC2, EFNB2, MBOAT2, DOLPP1, APPL2, ITGA6, BRI3BP, KRT10, PSMC3, FAM219A, SPATA2, BBS7, BAG6, MTX1, EPS8, ITGB1, LRP8, VAMP7, C12orf57, IKZF4, PTPN9, TTK, CDKN1B, UMPS, HAUS8, PRXL2A, SPC24, RRAGC, TYW1, ZDHHC5, UBE3D, DDX54, PI4K2A, MRPL40, CHMP1A, INF2, NCK2, VPS26C, VPS28, SLC3A2, TOM1L1, SEC23A, VANGL2, HSBP1, PCK2, EMC8, TRAPPC6B, COPZ1, F11R, TACC1, PLS1, SRSF5, DNM3, SGPL1, ACADVL, NDUFS8, RARS2, CERS5, MICAL3, RAB4A, SLC6A8, ERBIN, OSBPL2, CCDC134, ZDBF2, RIC1, MZT2B, VAT1, TEX264, GDI2, SMCR8, SCRIB, SCAMP2, GSTK1, LZTFL1, RICTOR, UFL1, ABCC3, OSBP, SMG9, PPT1, PELO, DAPK2, SOAT1, ARL6IP5, CASKIN1, TNIK, ABCB10, SPCS2, UQCRQ, WDR11, PXN, OAS3, RAB23, STOM, RDH14, ATP9A, GPAT4, TMT1A, TMEM184B, GGA1, MAP2K3, TMEM205, ATF6, THEM6, WBP2, TNKS, VTI1A, PDIA6, TECR, LNPEP, SH2D4A, ST7, IDE, SRI, COG7, EMC6, TIMM13, SLC30A5, TAB2, DNAJC10, PICALM, DSC2, ALG5, AAAS, DIAPH3, RAPGEF1, GOLGA5, SKA1, SELENOS, IGF2R, GOLGA3, HM13, EIF2AK3, MED29, DENND5B, FAM91A1, WDR41, ABHD12, TMEM192, PSMD9, COPS7A, PLPP6, IST1, YIF1A, LAMTOR2, SCFD1, KPNA2, COPE, NUP188, DHX30, NDUFA8, AEBP1, LAMTOR1, APMAP, SNX29, GINM1, UFSP2, CAMSAP1, UACA, EMC7, TFRC, LAMTOR3, PPFIA3, VPS13B, BSDC1, SERPINB1, MDN1, TTC1, GREB1, AVL9, CDK5RAP3, GGA2, FCGR3B, SPOCK3, HERC2, TACC2, TMCO4, ERO1B, ATP6V0C, CAPNS1, NEK6, HADHB, PARK7, STEAP2, PGPEP1, ATP6V1F, FAF2, CMPK1, SCAMP3, ANXA7, EXOC4, FBXO6, SPG21, SYS1, SLC12A6, TMED8, IER3IP1, PIK3R2, LYSMD3, CAVIN1, VPS8, AP3B1, SV2A, CCNB1, SEC11A, CCDC47, STXBP5, UGT8, BNIP1, HYCC1, LPP, EYA4, UNC5B, PLXNB2, TMEM9, PTPMT1, YBEY, SACM1L, TK1, BTRC, CDAN1, SLC30A3, EMC1, ABCC10, RHPN2, PDIA4, NBAS, SLC27A4, TEX2, VMA21, EN1, IP6K1, ECSIT, SPTLC2, ARFIP2, EXOSC8, SLC24A1, DENND4B, THNSL2, PBXIP1, NME7, RCN1, STX16, COPB2, GXYLT1, CNTROB, HSPE1-MOB4, AP3D1, SSR1, LETM1, PTPN2, LPCAT1, NSF, STIM2, ESYT1, SRRM2, SLC7A2, MT-CYB, TCHP, ANKLE2, RASSF8, DHRS13, SYT11, ABTB2, EFR3A, RAB29, GPD2, TANK, MAN2A1, VAV2, CEP95, MAP2K2, SBF1, ARFRP1, ODR4, DGKH, DNM2, EPN2, PDCL, BET1L, TMEM258, CTNNAL1, EIF2D, C17orf75, PSME2, NECTIN2, RRBP1, MYEF2, ECI1, HTR3A, ATL1, OSBPL3, NDUFA12, SNX7, TULP4, SYNGR3, SCAMP1, EHBP1, KIRREL1, ZW10, CYP51A1, GSK3A, CNNM3, PHC2, PGM3, SH3GLB1, SLC25A24, SLC25A40, SAR1A, MRPL46, PRKAG1, CAPN1, ATP5PO, OTULINL, ANKH, VAMP8, SLC30A9, HLA-B, HADHA, GYG1, MPP7, NUP85, HSD17B4, WDR7, ATP6V0D1, SMPD4, TPP1, CYB5B, IFFO1, STX3, TMEM209, ST13, AURKA, NGDN, SLC9A1, OSBPL11, KTN1, TIAL1, CNP, IFRD1, CFAP97, NAPA, WDR44, LPCAT3, FBXW11, SLC26A4, ANXA11, WDR48, AUP1, STING1, FAAP20, VTA1, PLEKHG1, PLPP3, MIB1, SLC30A4, GOLT1B, TBC1D5, MINDY1, ATAD3A, PALLD, TMEM115, SLC38A2, NUP35, FAM234B, CPD, FIS1, CSNK1A1, CLCC1, CAPN7, MZT2A, BRDT, POGLUT3, NDUFAF4, SFT2D1, UBQLN1, ERAP2, GEN1, SLC25A21, DCXR, LEMD2, VMP1, RBSN, PIK3R4, NUCB2, VPS51, SH3RF1, ZFYVE27, CCDC107, ERC1, PSMB3, TBC1D20, CLGN, STARD3NL, VAMP4, RAD50, EBAG9, HS2ST1, RAB27B, SACK1B, DIMT1, FAM53C, PITPNB, RAB27A, RASAL2, TUB, OXR1, FLOT2, TMED9, VRK2, LGALS1, MIA2, VPS50, C9orf72, VMA12, SLC22A5, MON2, PTK2, DDRGK1, ESPL1, GSK3B, SH3GL3, LTAP1, KLHL8, RPS6KC1, SRPRA, TNFRSF10B, TBC1D22B, TMEM201, YKT6, CDC42, MCAM, CORO7-PAM16, DTNA, TMEM167A, ACBD3, ILK, GK, COPA, PDZD8, MBOAT7, ATP2B1, SDHB, HYOU1, P4HA1, ACOT9, OSBPL1A, CISD2, MARK2, ITPR3, FKBP5, PRKAA2, MLEC, RTN1, CAV1, UGGT1, PDCD10, KCTD5, GOSR2, FRS2, TOLLIP, SLC38A1, CCDC50, NUMB, ARL13B, SYNE2, PRR11, SPTLC1, DSC3, PTRH2, IQGAP3, S100A10, RIOK3, FGA, FIBP, PCLAF, HSPB1, NFXL1, STK39, XRCC3, KRT77, NDC1, HAUS1, STX5, PITPNM1, PDCD2L, FBXW8, PRAF2, POR, PRDX5, SCARB2, SCYL3, C19orf25, UBE2S, ECH1, MIA3, NDUFS1, RHBDD3, BIN3, NDC80, CCNB2, COA3, IDH2, MTHFD1L, ATP6V0A2, SYNE1, MTMR14, RAP1A, WASHC1, USP46, TMEM230, CLPX, SNX17, PPFIBP1, ACBD5, GOLGB1, TANC1, COBL, MAPKAP1, TOMM7, CBL, TRMT10C, COG4, SH3GLB2, SNX6, C2CD4C, IFT74, PDE3B, TMEM131, EBP, ESYT2, TMEM33, ATP6V0A1, CDCA3, PPM1L, CDKL3, LEMD3, VAMP2, DHCR7, CDC20, TRPM7, OIP5, PIP4P1, LYRM7, MRPL12, ERGIC2, NDUFAF2, ITGA5, TMEM35B, RCN2, ATP1A1, VANGL1, LCLAT1, GPAT3, RNFT1, SPCS3, LMAN1, NDUFV1, BET1, CEP55, SRPRB, FUNDC1, REEP6, PDIA3, NUP210, ZFYVE16, BUB1, OSBPL9, VPS53, STARD3, CENPF, LTN1, NUMBL, CLPP, PICK1, ZC3HAV1, ADCY9, TMCO1, KCNJ11, PKMYT1, CHMP7, ZC3H7A, RUFY3, EMC4, BTN3A2, ZYX, ARHGEF10, DEK, CAPN2, RETREG1, NUP133, MRPL55, NUP155, SLC75A1, RFT1, OSBPL6, VAC14, LSG1, B3GALT6, MRPS28, IFT43, SLC5A3, DVL1, ECPAS, PSMC4, CDKAL1, CHP1, CKAP4, VPS26A, DZIP1, NCKAP5L, TPD52L2, RAC1, COG3, TMX1, NUP98, NAP1L4, DEGS1, NCAPD2, LRPPRC, AGPS, KRT16, STX6, SCCPDH, CYCS, VPS36, VPS45, CYB5A, TAF4, DOCK6, SEC61B, RASSF2, SLC12A2, CCDC22, STXBP3, INTS14, DNMBP, KIAA0319L, TMEM87A, TTC28, STT3B, LBR, STEAP3, SMU1, RAB11FIP5, CCNA2, RPS12, MCTS1, RAB3GAP2, ERCC1, EFR3B, LRRC57, DLG1, SUN2, BUB1B, FNTA, CYLD, RAB5B, MARK3, NRXN1, ROR2, PCYOX1, PTPN1, SH3BP5L, TAP1, CNIH4, SENP2, TNPO3, EXOC3, IDH3B, ME1, IKBIP, ANKS6, ACSL3, RAB3GAP1, METTL2B, TUBA1A, ANAPC7, SLC2A1, PPP2R5C, TBC1D23, MVB12A, GPHRA, UBE2J1, CHCHD1, TMED2, ARFGAP3, P4HB, PCID2, RAB11B, HAUS2, MMS19, NUP107, PRAMEF18, PKD2, GPAA1, UBR4, FLRT1, RPS27A, APBB2, DNAJB11, HAX1, RBM22, SLC39A14, PIK3C3, CYRIB, PGP, PSMD7, GBF1, SEC24C, POLR1C, PATL1, ADSL, TPD52, ABI2, CTSB, IMPDH2, KRT6B, ALDH3A2, MICOS13, SNAP47, DLST, NME1, CIBAR1, ADPGK, PREB, STX4, LMCD1, CAMK1D, KIDINS220, RALGAPB, PPP2R1B, DST, STXBP1, TMEM51, PDHX, CANX, TRIM9, RAB3B, COG2, RPRD1A, GOLPH3, LMNA, PNPLA6, SMAD4, ANXA1, NUDT19, SLC30A1, SMG8, SPAST, PLEKHA2, PSMA6, NOTCH2, SLC41A3, CERS1, ARFGEF3, STX17, PALS2, PRKD3, ZFYVE9, LNPK, EXOC2, SASS6, PXDC1, RABGAP1L, IPO8, CERS4, PLD1, MAGED1, GPRC5C, IRGQ, RAB3IP, ZNF622, SEC24B
